Paper: PMC13525864 (part 1 of 3)
Source: Rummagene, which extracts columns of genes from supplementary tables. Genes are given as human symbols even where the study used another organism, and not in the table's order.

Column: JEX2-5-e70177-s006.pdf-0-Primer_sequences
Genes (11): CXCL8, ADIPOQ, TXN2, TNFRSF1A, IL1B, GAPDH, CCL2, HMOX1, HPRT1, IL6, HP

Column: JEX2-5-e70177-s009.xlsx-DEG_table_Figure_3C-ENSG; JEX2-5-e70177-s009.xlsx-DEG_table_Figure_3C-genename
Genes (75): ADGRB2, LAIR1, ORM2, ALDH1L1, GLUL, PPP1R3C, ADIPOQ, GCK, HP, P2RY12, PANK3, KIAA0040, NUDT7, CDO1, SAA2, UAP1L1, PMP2, PTPN22, HMOX1, APLN, LACTB2, MPC2, GPER1, SLC2A5, IGF1, TSPAN13, SAA1, LBP, STC1, SLC2A4, MAPK8IP2, ANLN, DGAT2, ELOVL6, PRSS35, ORM1, ECM2, PFKFB3, SV2A, ADH4, GLYAT, ABCG1, VAT1, NAMPT, C6, PDHB, ADH1B, TSKU, ANGPTL8, OMD, RRAGD, ACKR4, ARHGEF16, RHOB, PELI3, PLIN4, ARHGEF2, SLC4A2, MLIP, GK, PLIN1, TOP2A, IL1B, PKD2L1, MARCO, ACVR1C, SLC4A4, LYPD1, PDE8B, C1QTNF1, SLC16A7, ADH1A, OSGIN2, LFNG, MID1IP1

Column: JEX2-5-e70177-s002.xlsx-SGBS_EV_proteome-Unnamed_5; JEX2-5-e70177-s001.xlsx-SGBS_EV_proteome-Unnamed_5
Genes (1573): SERPINF1, KRT9, TNFRSF10A, NME1, LAMA1, SRSF8, COBLL1, STOML3, TLR6, RPS13, HBG1, GRB7, RPL10L, PSMA1, USHBP1, ITGAV, D2HGDH, DNMT3A, FLNC, LARP6, OVCH1, GLT1D1, FTH1, GTF3C2, FREM2, MAP2K1, KCNH2, MAB21L4, HMGB1, SEPTIN6, S100A9, STAC, TMT1A, SLC6A2, KIFBP, GRIA2, SLC6A15, FADS1, GAPDHS, RANBP3, SEC22C, DRC2, H2BC11, DMKN, H4C15, HADHA, TRAPPC14, CFI, RNF19B, PLEKHN1, ADAMTS1, ADIPOQ, ADGRA2, SEPTIN7, SCAMP3, PSG5, AEBP1, PGRMC1, PIAS4, MAMLD1, SCD, MYH2, PPP5C, COL5A3, GNAI3, RPLP0, SGO2, CACNG5, RAB1B, GTF3C1, GPX3, MMP2, PSMA7, ACIN1, HCLS1, PPCS, UNCX, NUBP2, SEZ6, MACROH2A2, MYH9, THAP5, MYL6, MTRR, DYNC1H1, TNFSF8, GNAT3, SPEN, HSP90AB1, TMEM182, GIT2, NCOA6, NPHP4, HABP2, SLC2A11, HERC1, AFG2A, RRP1B, SLC12A1, MRGPRX3, RBM39, RPL7, KATNAL2, PPP1R7, ODAD1, NEDD9, ALB, SRSF2, MORN4, TRPM4, MAGEC3, KRT16, ENPP3, PSMB7, ADSL, MGST1, XYLT2, P4HB, BMP8A, GON4L, MYO1C, RAB5A, ARHGAP33, PCOLCE2, PDCD6, PARG, PRSS1, PRG4, ZNF281, FBLN1, KRT19, H4C16, P4HTM, KRT37, NIT2, UNC13A, ARID1A, MTMR2, RNF20, LPL, TACC2, NRXN3, STX16, UBR5, UACA, PSMD2, TF, C1QTNF1, DDHD1, SIN3B, CLU, PHLDB1, TUBB6, CIC, VWA3B, EIF3C, COL9A2, H4C3, TLN1, TOP2B, TXN, ACSL5, ANGPTL4, VCAN, TRIOBP, ZNF629, RAB13, PPIA, HIVEP3, NRG3, BRIP1, GPI, MEIOC, SUN2, NRCAM, DDR2, RAB33B, H4C9, RAB1A, GJC2, NT5E, ARL6IP5, SYMPK, NEK8, GRIK3, PLTP, NID1, AKR1C3, NCKAP5L, AKR1C4, GNB3, TAGLN, CALD1, MYL2, TBC1D8, TUBA3C, HRC, SPECC1L, OR6C68, CD36, TMEM200B, SNX1, OMA1, ZNF628, TBC1D2B, POMT1, MYH3, DOCK7, IYD, PARD3, EIF4A2, SEMG2, PMFBP1, NBEAL2, VPS18, MYO15A, TLL2, RAB2A, TRIM23, XPNPEP3, KRT24, RSF1, KIAA1614, EMILIN1, FASN, VWA1, RAB4B, PLXNA3, CPE, RPL7A, THY1, GOT2, LTB, COL7A1, TOGARAM2, HSD17B12, HYI, ANAPC2, COBL, SLC3A2, SEMG1, DHX32, NDUFS2, POLR1D, CAVIN2, PLGLB2, GNAO1, EIF4A1, PHTF1, DLG5, PNPLA7, TBC1D7, CAMTA2, H1-4, TPRG1L, ABCC1, MDGA2, CD151, BBS1, ANKRD13D, ITIH1, RNF213, UNC80, CDC23, APOC2, CPS1, ZNF532, ANXA5, SLC18A3, PKM, FBXO43, KLHDC8A, IRAK2, ENPP7, COL11A1, PLOD1, NSMAF, RYR3, CDH2, TPM4, IRF2BP1, PSMA2, GLIS3, CUL7, ITGA5, OCLN, TUBGCP3, CFL1, SPATA20, LRRC37A, DLG2, ZDHHC8, TLN2, GSDMC, TSHZ1, H2BC3, ATL1, MGAT5B, SLC36A4, CALU, DROSHA, MCM5, SBNO2, ADAM28, ZNF775, H4C6, PROS1, ADAMTS7, WDFY3, CRELD1, NF1, PLD1, JUP, RCN1, APOE, FAM13C, TIGD5, ACTC1, PGM1, GAK, ADH1B, CELF1, POLD1, HAUS4, FKBP10, HPX, COL19A1, MYOM1, ZNF268, C1RL, LAMC3, IQSEC2, CAMSAP1, FUCA2, RYR1, BIRC6, NDUFA5, COL11A2, S100A12, MME, EP400, NDUFB6, ETHE1, AKAP9, CAPZA2, ARR3, MET, RPL14, SERPINB11, RALGPS2, PRKCD, OLFML3, TMEM40, TCIRG1, PIGZ, ABCA12, GCC2, GNAI1, ATP1A2, KRT14, JARID2, RHCE, APP, C3, AFG3L2, SUB1, ATP7A, EPHX1, TRRAP, ZNRD2, AOC3, PALS1, PLA2G1B, C10orf90, KRT17, COL1A2, RICTOR, CRCP, IDE, DCAF11, PRUNE2, ILK, SCN1A, CLIP3, SPP2, MYL10, CPNE8, CORO1C, ANXA6, ZNF516, MYO9B, ASTN2, GNB1, WFDC3, ZNF470, PPP1R12A, H4C11, ITGA2B, RAB11B, ENO1, GNAT1, NTRK1, LAMB1, DISC1, NACA, BEST4, RGL3, FJX1, RMDN1, ARID4A, RHOT1, ZNF665, RCN3, ATAD2B, BTK, NPM1, PDIA3, SLC22A8, BBS7, ZMYND8, YWHAZ, PRX, NDFIP2, GANAB, ZNF574, C1QL2, SQLE, TMEM165, RRAS2, GNAI2, FBN1, LCOR, PNLIPRP1, ITGB1, RAB40C, ITIH2, TLR4, MIP, LDHB, ERBB4, CSTF2, SOD3, A2M, MLLT10, KNG1, CPNE2, ANXA7, NUCLEOLIN, DHX9, MIOS, HSPA2, COL1A1, SLC25A1, EPOP, RAB11A, ALDOA, MYH8, LBX2, NPIPB3, ZKSCAN4, CHLSN, JPH4, ITGAX, AGRN, KRT85, MCF2L, CDKL5, IGFBP3, CTH, MREG, POLR3B, SVEP1, CYB5R3, VCP, H1-1, TRPM8, FSTL4, MGA, LIPH, PGD, CHD5, NALCN, G6PD, SERPINH1, LIG4, USP17L3, PPIP5K1, AUH, MBTPS1, GAPDH, SUPT5H, TUBA1C, ARHGEF11, SNAP47, PEX11B, SENP2, SLC22A23, PSMA8, ABCG1, RASSF7, H2AC7, KCNK13, SEMA3C, C5, AHCY, RPL5, IL16, PLIN1, LDB3, HSPA1L, H1-5, BRCA2, CCT2, RINL, HS3ST3A1, GREB1L, PLEKHA4, APOH, ANK3, AHNAK, FAM184A, IARS1, COL5A2, ACTB, COL4A5, PSMB5, PCDHGA3, SBNO1, AMZ1, ANXA3, MYH11, DNAH5, CCDC40, SZT2, IPO7, HDAC5, CCT8, NAA10, MND1, TUBA8, PLRG1, TRAP1, MEGF8, UGT1A5, CNOT1, ACACA, CCT7, F13A1, GMEB2, ZC3H7B, TRIM32, CIT, RELN, CSMD2, RAB8A, ITGB5, TIAM1, VPS33A, MAGED4B, COL4A2, AGAP3, TRIM4, TRIM7, MCTP1, TCP1, CAV1, PRCP, RAB10, RAB35, AKNA, COX18, CKAP2L, MYH7, EHHADH, ACLY, RUBCNL, VAMP2, CPNE7, PDPR, BPTF, TRAPPC9, BAZ2B, LIPE, SNRK, ADISSP, GNA13, C9, PCDH20, ELMOD3, SRL, PLXNB3, ELAC2, PLSCR3, ENO2, S100A7, PCOLCE, CANX, DIP2C, KDM2A, HSD11B1L, PLIN4, TGM6, VPS37B, TSSK4, RAB3A, KSR1, ANKDD1A, IL11RA, ADCY7, NID2, ADGRV1, HP, PUS1, BSN, E2F5, BLVRB, ANXA4, CCDC9B, PLG, SERPINA4, NDST4, PLA2G2A, RAB12, C8B, ARF5, GATAD1, MORF4L2, KRT72, LRRC39, BSG, AOC2, SLC35E1, HYDIN, LGALS3BP, ITGA7, COL3A1, H1-8, AP2A1, F5, H2BC9, STOM, TMEM131L, TPM1, MAP3K3, RPS8, NEK10, ABCB6, HEG1, KTN1, PAPOLA, CCN2, RPS3A, BAZ2A, PGK1, H1-2, CD81, PTRH2, COL6A3, MAGEB2, DSTN, DYNC2H1, LRP8, RAE1, ERBIN, CD63, SUCO, KRT27, PIWIL1, ARHGAP36, DENND4A, SAE1, BCL11A, FTL, ZNF623, ATP1A3, TMEM64, UBXN1, EPB41L2, CPNE5, PTGFRN, RELT, HCN4, NRAP, NISCH, RELA, CDH7, CCDC24, PDGFRB, TTBK2, NPIPB5, PPA1, TMF1, SERPINE1, WDR26, GNAS, TUBB, NPEPL1, ISG20, BLTP1, TUBA3D, KCNH3, SHF, FRYL, KRT28, BRCC3, OTUD1, PSMB3, MORC4, PGAP1, CLTC, COL8A1, DKK1, PASK, MAPRE2, FBXO38, NOL11, PCDH1, HSD17B10, COL2A1, APOC1, NUMBL, SERPINA7, SUOX, FBF1, RPUSD2, DNAH8, LHFPL2, CLCNKA, THTPA, PJA1, SLC45A4, DRG1, ANXA13, PUS7, TRIL, CPNE3, EEF1A2, MCAM, FIRRM, RPS9, APOC3, POLK, PCDHGA10, H2BC5, C1QTNF3, RPSA, BMP1, FOS, BUB1, MUC5B, MAPDA, FLRT2, CHTF8, SPON1, USP7, RAB11FIP1, UBR4, TENM4, ERCC1, CLN3, PRDX1, RAB3B, GALK1, SLC25A17, GNB2, MRO, MMP11, HSPD1, ANKRD61, RPS6, EDIL3, SCUBE2, RAB14, WDR1, OR5H14, SKIL, CTTNBP2, PCBP2, CNOT3, WDR44, ARAP2, PCDHGB6, OR10W1, ACSL6, PLD5, SLC5A4, GARRE1, C2CD4D, KRT18, EIF5A2, ERBB2, BCAP31, DLG1, BTD, BTF3L4, RS1, SH3RF3, TNXB, CHEK1, SDCBP, SEMA3B, CHD3, PRR11, TPRN, SULT1C4, ITGA1, PKHD1L1, PPP2R5A, RPL15, POM121L12, RUSC1, MICAL2, CERCAM, H2BC1, ING3, KIF4B, STAM, PDE10A, VWF, B4GALNT1, UGP2, MYH14, SPATA2L, RRAS, PLGLB1, EHD2, RPL21, PXDN, FCRLA, CHD2, PSMB9, HSPB6, HAX1, EZR, MYOT, GNA12, TNFRSF4, SLC4A1, COL5A1, MFHAS1, HTT, ANPEP, BTF3, RPL3, FAM117B, FLRT1, F10, ACSM1, TPI1, CDC14A, TMLHE, WDR90, MSN, ACTA2, HSPA6, SYNE1, RPS24, SEC14L4, CHTF18, GDF15, FOXQ1, PPP1R15A, H1-3, ABAT, CNKSR1, CA3, GABRD, GANC, SHC1, GLIPR2, BRCA1, MLNR, MT-ND5, ATP10B, DMRTA1, ZBTB4, TECR, NFS1, SFI1, SHPRH, SEC31A, RPL22, FLNA, CFD, HR, ZC3H12D, UNC45B, CCDC80, ATP2B4, NEO1, FN1, EHMT2, PSMA3, ANKS1A, CFL2, EHD1, CAMK1, SEC16A, CEP290, CS, DNM1, PTPN22, SYNRG, TET1, PPP1R12C, ZFP92, ITIH3, LIPT1, TFRC, LIN54, FAM185A, PIP4K2A, KRT25, RPL13, FYCO1, ZNF239, DOT1L, INTS1, ACTR1A, FERMT3, SLC14A1, DRC11, PHAX, MSGN1, VIM, S100A6, VSTM1, MPP1, GRIA4, USP31, MTHFD2, ZFTRAF1, TRIM24, CRLF1, MAS1L, SLC25A14, ITIH5, RPL17, TUBAL3, BANF1, CFAP100, PRDX6, PHLDB2, MMP13, TBC1D9, PSKH1, AIM2, RAB39B, MACF1, ST3GAL1, H2BC14, FGA, CEP164, LANCL3, VASH2, COL18A1, ST8SIA2, A1BG, RAB2B, FOXA1, CYB5A, IRF8, DOP1B, EGFLAM, ABCC10, PCNX3, LGALS1, EHD4, NDUFAF7, SEC22B, AKT1, DOCK5, MCC, GRIA3, DHX35, RIC1, RAB5B, H4C13, LRRC37A3, CCN1, RNF170, TIMP2, LDHA, GOLM2, GP6, TAB1, CALR, HSD3B1, BTBD18, DCC, DR1, KLF11, OIT3, TFDP3, APMAP, SCUBE3, EEF1G, CAPN11, KRT12, SMG1, ADAMTS9, PAFAH1B3, C1S, LGALS8, DIRAS3, TSC22D4, PIK3C3, FLII, ARF4, FMO2, MUC16, COL14A1, HSP90B1, SCARB1, DCAF5, EIF3F, HRNR, ZNF703, VTN, MGP, GRIA1, RBM47, TSPYL5, UBA2, PPFIBP2, H4C4, ACTR1B, PTPRN2, FAM110A, TUBA3E, WDR4, AMBRA1, GZMK, DOK6, PITPNM3, PREX1, DAPK1, DARS1, COL12A1, UXS1, AP2S1, ANKLE2, DOCK4, AKR1C2, H4C2, ACACB, GREM1, RPS23, MVP, GLYATL1, BRSK1, SORCS1, PCDH8, FCN1, GEN1, GALNT11, TEP1, FAT4, PRNP, NEK1, CDC42, IQGAP2, PSMD1, MED25, CARMIL2, ATP7B, SRGN, ILF2, RAB3C, ALOX12, FHOD1, MDN1, COL16A1, RPL4, ANKRD36, PDCD6IP, SYBU, L3MBTL1, FREM3, COL15A1, ATP5F1B, ACSL1, ABCB9, ATP1A1, CAPN15, HIVEP1, LRRC37A2, ARHGEF26, TINF2, TTN, RPS3, H2BC13, CLTCL1, RFWD3, RAB30, COL4A4, SLC1A5, EIF5A, SHROOM1, MEPCE, PSMA6, PPP6R2, CPNE4, COL25A1, RNF169, VPS37C, RTN1, SHC2, PLCB1, THADA, LRP12, PRDM6, PIGL, FXYD6, C2CD2, SLC27A6, STARD10, FANCA, HSPA14, VPS13D, TRPC6, KRABD3, TRAM1L1, EMILIN3, KRT222, SFRP1, BTBD10, BPHL, SIK2, USP17L5, CAPZA1, DAXX, ABHD10, IGFBP7, ALDH9A1, SOX6, HSPA8, RPL32, NNMT, CABIN1, TOX3, RPS26, RAF1, CCT4, ENGASE, EIF3M, CHST7, MMP19, GCNT2, EIF5AL1, DPYSL2, PPP1R2, HSPA5, GNB4, SHANK3, PDE11A, CTAGE6, CASZ1, ARF3, GPC1, RPL18A, LRP1, EHD3, RGS12, CARMIL1, C2, SACS, RTN4, PAPPA, GNAT2, ASB2, KRT26, DNAI3, OPCML, TSLIG3A, MAMDC2, BRWD1, CASS4, NUP133, RAB3D, NUMA1, PSMD3, GNAL, DDN, ESYT2, SLC35A2, RUSC2, ANGPTL2, TNC, MAP9, STAB1, CLEC3B, SNTB2, GLE1, SERPINC1, ATP1B4, COL22A1, KRT10, NBEA, STAM2, GIGYF2, NAA30, FBH1, CKMT1B, RTN3, ANXA2, EPO, HLA-A, LAMC1, TUBB2A, NCK1, POLG, SLC24A1, ADH1A, H4C5, MYL6B, CDC34, NLRP13, PPIB, FGD6, PCDH17, MACROH2A1, THBS4, ABCA7, IFIH1, AHCTF1, CD44, H1-6, RAB15, FBN2, FGGY, LOX, HMCN1, SLIT3, FABP4, HSP90AA1, TUBB8, TMEM181, SEC24A, CSPG4, HSPG2, BRD8, OR8B2, SLC2A1, TGM2, ITCH, PHKA2, DBNDD2, PBX3, CYP27B1, RAB7A, RPS2, ANKH, MYBL2, ACTN3, LEP, GNG12, OSBPL5, COMP, TM4SF19, LAMB2, H2BC18, PBXIP1, RPLP1, RPLP2, CRTC3, CFB, BHMT, RAB8B, COL4A6, DLAT, ACBD6, TUBB1, PTP4A3, NSD1, ZFHX2, TRDMT1, CFAP92, ZDHHC9, PGGT1B, RBP3, LRRN2, PSD2, CPN1, DHCR7, RPL27, IL17B, TENT2, ASPHD1, RAB4A, IDO1, BMP2K, S100A11, CACNB2, PACSIN3, ACTN1, GFRA4, COPB2, C4BPA, MUC5AC, KRT82, C19orf47, SEC16B, APC, C9orf78, RPL18, MYRF, ACTN2, KRT74, TNP2, CRYAB, LAMB4, PSMB1, WDFY4, GIT1, AKAP4, ITGB3, KRT2, TPM2, C19orf25, TH, CYP1B1, COL6A2, ARG1, OBSCN, HMGCLL1, PER1, PFN1, GSTP1, CHRNB3, PRSS2, TECPR2, PTX3, CIITA, PIP4K2B, DCHS2, ADCY9, POSTN, ZNF213, RPL27A, MRPL38, RTN4R, SLC11A1, VPS13A, ZNF777, LBP, CKMT1A, ATMIN, DSC1, S100A8, COL4A1, NTN4, XBP1, ENPP2, DNAH11, TBL1X, APOB, KRT71, TTC24, ITIH4, DIDO1, OR5H1, APOM, AR, PIK3C2G, FHL1, TEAD1, SPSB2, ARF1, RPS16, TAF6L, SPEF2, CFAP418, EIF2B2, DNASE1L1, ATP2C2, SIGLEC15, STC2, LAMA5, APOA1, ENO3, ULK4, COL13A1, TUBB3, RAC1, RAB5C, SUCLG1, TTC39A, DNAH3, HMX2, GPD1, PPP6R3, UBE3C, PTMS, PLEK, ANKRD13B, S100A7A, TKT, A2ML1, AFP, MFGE8, PDIA6, SLC39A14, LRFN2, BTBD7, ASPSCR1, ARHGAP22, LOXL2, ATP6V1F, ACTN4, FANCM, PPIE, PCLO, PLOD3, EPHA1, RPL10A, CAVIN1, H2BC17, MYO19, ARMC1, DLGAP4, RPL10, YLPM1, QSOX1, IGF1R, PLOD2, SLC12A2, MYO1B, SNPH, ANXA1, MYCBP2, MARK4, NME1-NME2, RAB43, PPID, LUZP1, TGFBI, SMCHD1, MAGED4, GUCA1C, ATF7, PTPRD, MADD, COL6A1, GDF6, BMP15, MAN1A2, PRDM2, WDR7, HSPB1, TTC3, CLIC1, SLC22A24, PSMD8, MFN2, PGK2, CEP170, IL6, SLCO4A1, MYH6, ALDH1L2, H4C1, AKAP6, CCT6A, ACE2, WDR6, MARCHF8, CHIC1, AKTIP, RPS15A, ZFPM2, BEGAIN, RIOX2, SCUBE1, GPRIN3, TTPAL, ACSS2, H4C8, IGFBP2, ERMP1, CCDC22, P4HA1, HTRA1, SIX4, CHRDL1, RAN, PDZD4, C1R, OLFM3, IQCB1, SYNGAP1, H4C14, ABL1, PSMF1, COX16, RALGAPA2, H4C12, FAM135B, LBH, BMS1, RTL1, SHROOM2, OR5H15, ADCY5, UTRN, PSMB2, RIMBP3, ESR2, EIF3B, MPEG1, TOP2A, FLG2, ALS2CL, H2BC26, FSCN3, GP1BB, ECHDC1, KLHL8, CTBP2, VAMP3, TUBA4A, F2, CCNK, MRGPRD, SYT5, WBP11, GSN, MYH1, NCAPG2, FBLN2, ACAD9, CCT3, GPN3, FZD6, PSMA5, DEK, PNKP, LRIG1, MARK1, SACK1G, SPARC, BUB1B, LAMA2, KRT73, EIF3A, PRSS23, HS3ST3B1, KIF26B, AFF2, CPNE9, SNX11, OOEP, PRDX4, KRT15, ATP1A4, ACCSL, NME2, REEP6, CLSTN1, GEMIN4, RPL31, ACTBL2, KRT5, SRPX, CPNE6, ANKRD31, ALAS1, EEF1A1, NAALADL1, SLC44A1, OPRM1, RAB37, CPAMD8

Column: JEX2-5-e70177-s002.xlsx-Figure_7d-Shared_proteins_between_SGBS_Evs_and_Vesiclepedia_not_top_100_proteins; JEX2-5-e70177-s001.xlsx-Figure_7d-Shared_proteins_between_SGBS_Evs_and_Vesiclepedia_not_top_100_proteins
Genes (973): GNAO1, SLC1A5, GP6, RPS2, KRT24, GNAI3, A1BG, KIF4B, MBTPS1, DNASE1L1, PDCD6, COL12A1, FBLN2, DLG1, SHANK3, PIK3C3, SVEP1, SLC12A2, MACROH2A2, RRAS, ATP7B, CTBP2, SYMPK, CCDC40, TUBA3E, S100A8, MORC4, CPNE3, RPL10L, FGD6, PIP4K2B, PRSS2, C9, PIWIL1, C8B, ENPP2, PUS1, PSMB5, PRKCD, RPS6, LDB3, RPL22, ABCA12, OIT3, ATP1A4, RPL10A, SHPRH, BLTP1, SEC31A, ESYT2, SUN2, DIP2C, AFG3L2, CD36, H1-6, ACACB, MUC5AC, H2BC5, WDR1, CIT, H4C14, HSPA6, RPL7A, CPS1, SYNE1, ENPP7, SNX1, USP7, DMKN, BMP15, DLG5, DRG1, CPNE2, IL6, CCN2, IQGAP2, CARMIL1, STARD10, MEGF8, ACTN3, SLIT3, TUBA4A, TUBB, SBNO1, TF, C1RL, NME2, TRIM24, KIAA1614, COPB2, RAB35, SEPTIN6, RYR3, PREX1, WDR26, SUCLG1, KRT74, RELN, EIF3B, GAPDHS, RPLP1, HYDIN, POLG, FERMT3, EDIL3, APC, RAB1A, ITGA5, EIF5A2, COL9A2, TRIM23, EHD2, CFAP100, F13A1, RUSC2, TACC2, COL19A1, MCAM, PSMB1, GNB3, KRT15, CELF1, EIF5A, CHLSN, RTN1, ASPSCR1, COBL, RRAS2, HSP90B1, IL16, DCHS2, PCBP2, PIK3C2G, FTL, SLC2A1, LUZP1, GDF15, ZBTB4, TBC1D8, DOK6, APOC3, C5, CAVIN1, SCAMP3, RPLP2, RPL21, ANGPTL2, STAB1, ITIH2, PTPRD, CCN1, KTN1, COL4A5, UNC45B, CFB, DEK, ENGASE, PPP1R12A, RRP1B, WDR44, CDH2, ITGB5, AKR1C3, ARF4, H1-4, S100A9, IL17B, TUBA1C, MYH7, MYH14, NTN4, BPTF, SLC12A1, PLEKHN1, COL6A1, S100A12, TUBA8, FABP4, H4C13, PRG4, ATP2B4, SAE1, S100A11, MET, CCT7, NCK1, PACSIN3, ALDH1L2, PTRH2, ADH1A, RELT, BTD, UTRN, TIAM1, SYNRG, H1-5, ABHD10, CYB5R3, H4C12, ACTR1B, TPM4, MYH11, ATP7A, PSMA3, SFI1, XPNPEP3, MUC16, TRAPPC9, IQCB1, PHKA2, PTX3, DNAH5, IARS1, RAB3A, SZT2, RAB13, ANKH, TUBB2A, COL4A2, ITGA7, SLC25A1, FAM135B, SRSF2, DOCK7, CANX, CHD3, MUC5B, FUCA2, APP, AGRN, RAB2B, RPL14, PALS1, RAB30, ADH1B, C1R, DKK1, DYNC1H1, PSMA1, SRSF8, COL18A1, PGD, PLOD3, PPP2R5A, ITCH, THBS4, MYL6, MAB21L4, ZFHX2, AFG2A, VPS18, OPRM1, CFL2, ITGAV, ABCA7, SEC24A, OVCH1, PTMS, RAB1B, HRNR, MCC, KRT73, RAB2A, RAB39B, UBE3C, EP400, KRT10, RBM39, THY1, LAMA2, ADCY5, NID2, RAB5B, MYO1C, ABAT, GZMK, BLVRB, GANAB, BTF3L4, MYO15A, COMP, COL5A1, VPS33A, KCNK13, CASZ1, ABCC1, DOCK5, TCIRG1, GLIPR2, PGK2, GNAT3, UACA, ARHGEF26, KRT37, BRWD1, CAV1, UNC13A, H1-1, RAB43, ENPP3, CORO1C, HSD17B10, CDC23, COL1A2, ENO2, PGM1, FBLN1, PLA2G2A, MYCBP2, BRCA2, KRT2, BUB1B, BCAP31, P4HTM, FREM2, C10orf90, SERPINC1, YLPM1, ACSL1, PCNX3, KRT82, RPL27A, APOM, NIT2, LRP1, ABCC10, RAB4B, ACTA2, SMCHD1, LBP, PHLDB2, PKHD1L1, STOM, POLD1, GNB4, CASS4, DAXX, ECHDC1, ADCY9, PSMD1, HYI, H4C9, WDR4, ATMIN, AKT1, FTH1, TMF1, PLXNA3, CS, PSMA5, H2AC7, KRT27, TPRG1L, GNG12, ANKRD36, TTBK2, GAK, TEP1, ATAD2B, GOLM2, S100A7A, G6PD, RCN3, SEMG1, PNKP, VPS37C, ANXA4, GSTP1, VAMP2, RPLP0, PIP4K2A, RICTOR, PBXIP1, TUBB1, ANPEP, RPL13, FGA, TOP2B, ANGPTL4, ACTN2, DPYSL2, DDR2, EHD4, SEC22B, CA3, LGALS1, ACSL5, CAVIN2, ARL6IP5, MYOT, SERPINF1, RPS3, ITGA1, IGF1R, GRB7, HIVEP3, ATL1, GPC1, C1QTNF3, SEMG2, PDGFRB, XYLT2, FBN1, H4C16, RAE1, EIF2B2, CPNE5, P4HB, CFI, ANAPC2, KNG1, SGO2, RPL32, SERPINA7, HMCN1, ANK3, MAPRE2, MAP3K3, NACA, REEP6, MGST1, ARF3, NNMT, VIM, C4BPA, CFD, TPRN, TTC39A, CPNE6, GNAT1, TMEM165, TUBAL3, RAB5A, NUMBL, ARHGAP36, PPA1, RAB15, H2BC11, RALGAPA2, TRPC6, FREM3, FKBP10, CNKSR1, STAM, DLG2, APOB, SPEF2, COX18, SLC14A1, PLEKHA4, ERBIN, SEC16A, MCF2L, PAPPA, GCC2, C1S, PDIA3, ITGA2B, EPO, RPL27, RPL18A, PPCS, SHROOM2, LOXL2, CPN1, PSMB2, PLOD1, PLCB1, RAB37, IGFBP7, ARG1, ATP1A3, CHTF8, DLGAP4, AKAP9, PLG, MARK1, HEG1, HSPG2, UBA2, TMEM131L, TRPM4, TMLHE, SHROOM1, KRT18, MGA, FCRLA, STX16, HPX, ITIH5, UNC80, WDFY4, PXDN, RPS9, WDR7, HABP2, SEMA3C, FLII, EPB41L2, SERPINA4, CHTF18, ITGB3, KRT71, LGALS8, FGGY, RHCE, RNF213, MGAT5B, FBN2, BANF1, NEDD9, PCLO, CLTCL1, MYH6, RELA, H2BC17, TUBGCP3, STAM2, ACSS2, TRRAP, SOD3, SPARC, KRT28, FANCM, GIT1, CAMSAP1, CUL7, TIMP2, ANXA3, BBS1, HBG1, NEO1, CAMK1, ACTBL2, PAFAH1B3, RNF169, PPIE, HSD17B12, CD151, COBLL1, USP31, VAMP3, ITIH3, NME1-NME2, COL3A1, PSMD8, SEPTIN7, MYL6B, AFP, KRT26, TSLIG3A, EIF3A, ANKS1A, H4C11, EIF3F, AKR1C2, KRT25, SMG1, SLC44A1, ALOX12, EEF1A2, RPL3, RAB8A, NDUFS2, MTMR2, CEP290, SPP2, CAPZA1, PSMA7, S100A7, F5, UBR4, PRDX6, TUBA3C, H2BC13, LAMC1, PPP6R2, FRYL, TUBB8, CPNE4, HP, PDE10A, RPL17, MAP2K1, BMS1, EIF5AL1, COL16A1, DNAI3, COL5A2, KLF11, EHD3, RPL31, SUB1, BHMT, MPP1, ILF2, HSPB6, TAF6L, FHL1, H2BC26, TUBB6, ACTR1A, LRFN2, POSTN, CLU, GCNT2, PSMA2, CPE, IDO1, GP1BB, APOA1, RPS8, CALU, MME, GNA12, RAF1, NID1, RPS23, MAPDA, POLR1D, NUBP2, DENND4A, PSKH1, VPS13D, BRSK1, SIN3B, MDN1, RPS13, CDKL5, H4C8, GNAL, MYH8, MYO9B, DNAH11, COL11A1, ATP5F1B, GPX3, RAB3C, TOP2A, ATP1A2, KRT72, CHD2, TMT1A, HSPA1L, GNAT2, TMEM40, RAB11FIP1, SFRP1, HSPB1, CRYAB, ADIPOQ, NEK1, COL2A1, BTF3, S100A6, H2BC14, C1QTNF1, INTS1, PGRMC1, HSPD1, COL4A6, KRT85, RCN1, VCAN, RAB12, SEC14L4, H4C4, DARS1, CCDC22, ABCB6, RAB33B, NEK10, H2BC18, SPEN, NCAPG2, HMGB1, PHLDB1, RTN3, DNAH8, CPAMD8, DYNC2H1, KRT17, NAA10, RTN4R, KRT12, AHCTF1, FYCO1, RSF1, H4C6, H4C2, APOH, PSMF1, PLSCR3, NT5E, VWF, KRT16, RAB11A, CARMIL2, PRDX4, SNTB2, TBC1D9, DIDO1, PRCP, ARF1, WDR6, AHNAK, PSMA8, AKR1C4, VTN, GABRD, PRSS1, PLEK, ELAC2, KRT14, H1-3, BMP2K, WDFY3, SACS, CTH, PTGFRN, DSTN, HDAC5, CSPG4, PDE11A, TGM6, FLRT2, VPS13A, F10, F2, CTTNBP2, SCARB1, FAT4, CPNE8, ITGAX, SENP2, COL6A3, CKMT1B, SERPINH1, PCOLCE, RPS3A, UGP2, EMILIN1, H2BC9, SCUBE2, PDPR, H4C3, NBEAL2, ST3GAL1, ALDH9A1, H1-2, QSOX1, ACE2, VWA1, DNAH3, PRUNE2, MGP, PPIB, RPS26, DLAT, PSMB7, H2BC1, CLN3, MRPL38, PMFBP1, DNM1, MMP2, BTK, CNOT1, RAB3B, PPP1R7, RPL4, PROS1, PLTP, IGFBP2, HADHA, RYR1, ITIH1, RPS15A, CSMD2, SLC22A8, A2ML1, C2, NME1, GALK1, GPD1, NDUFA5, RPSA, GTF3C1, FLNC, H4C5, TUBA3D, COL7A1, TNFRSF10A, RAB4A, CKMT1A, ITIH4, DHX9, ARID4A, COL4A1, NSD1, OBSCN, GOT2, PPIP5K1, PRSS23, APOC1, PARD3, PCDH1, RAB11B, TRIM32, ARHGAP33, DOP1B, PLRG1, RPL18, BIRC6, AP2A1, JUP, ACSL6, ACSM1, AOC3, RPS24, VPS37B, UBXN1, UXS1, H2BC3, TLN2, ACAD9, PPID, TPM2, SLCO4A1, MAN1A2, ADSL, WBP11, FCN1, TGM2, COL6A2, MCM5, EPHA1, ILK, THADA, ARID1A, TECR, TPM1, TTN, SERPINE1, RPS16, COL15A1, IGFBP3, IDE, DSC1, PDIA6, CHD5, EHHADH, STOML3, GNAI1, CALR, EIF3C, MFN2, LAMB1, AEBP1, GNA13, SRPX, ANXA13, PSMB9, AP2S1, H1-8, CPNE7, MYH1, PSMD2, MACROH2A1, RAB3D, TXN, TOGARAM2, CKAP2L, PLD1, LAMB2, SBNO2, RPL10, ACTC1, CD44, FSTL4, PRNP, HTRA1, RANBP3, NUCLEOLIN, LAMA1, SRGN, COL8A1, P4HA1, MACF1, CAPZA2, GON4L, TET1, PEX11B, TGFBI, TKT, PLOD2, RAB8B, CYB5A, CLSTN1, HTT, FAM184A, TUBB3, RAB14, FHOD1, GEMIN4, PSMA6, NUMA1, APOC2, SHC1, KRT9, SCUBE3, ENO3, CLEC3B, EPHX1, FLG2, EIF3M, KLHL8, LHFPL2, HSPA2, GREM1, SLC39A14, ADCY7, STC2, APOE, H4C15, PSMB3, LPL, HIVEP1, ERMP1, MYH3, ERBB4, RPL7, TNXB, TRAP1, COL14A1, MAMDC2, DHCR7, ADAMTS1, RPL15, ERBB2, COL1A1, BTBD7, TNC, OLFML3, TAGLN, ACACA, TRIOBP, SUPT5H, RTN4, NF1, MVP, EIF4A2, ETHE1, VWA3B, RNF20, ARF5, POLR3B, RPL5, NPM1, MYO1B, SLC4A1, CALD1, OCLN, PSMD3, PSD2, MYH2, KRT19, SPON1, LAMA5, KRT5, AKAP4, IPO7, ATP6V1F

Column: JEX2-5-e70177-s002.xlsx-Figure_7d-Top_100_Vesiclepedia_proteins_found_from_SGBS_Evs; JEX2-5-e70177-s001.xlsx-Figure_7d-Top_100_Vesiclepedia_proteins_found_from_SGBS_Evs
Genes (75): YWHAZ, FLNA, ANXA6, HSPA8, H4C1, ATP1A1, FN1, TCP1, MFGE8, EHD1, SLC3A2, A2M, HSP90AB1, BSG, ANXA2, PKM, ANXA5, LDHB, HLA-A, MYH9, ANXA7, ACTN4, PDCD6IP, RAB5C, CCT6A, GNAI2, ACTN1, LDHA, SDCBP, CD81, PPIA, PGK1, GNAS, ALDOA, ENO1, VCP, ITGB1, ANXA1, EZR, RAC1, TFRC, GNB2, ACTB, PRDX1, CLTC, CLIC1, CD63, CCT8, GPI, GNB1, CCT2, EIF4A1, FASN, C3, ALB, TLN1, EEF1A1, TPI1, LGALS3BP, CFL1, EEF1G, GSN, RAB7A, HSPA5, PFN1, AHCY, CDC42, CCT3, RAB10, ACLY, HSP90AA1, CCT4, GAPDH, MSN, RAN
